Paper: PMC11871676
Source: Rummagene, which extracts columns of genes from supplementary tables. Genes are given as human symbols even where the study used another organism, and not in the table's order.

Column: 12967_2025_6226_MOESM1_ESM.xlsx-Sheet1-gene_symbol
Genes (215): GOSR1, CDK13, SFMBT2, MALT1, IFNGR2, LONP2, TEP1, AFF2, EPB41L2, GLT8D1, FIP1L1, HADHB, SAMD3, MPZL1, VWA8, SSH2, RBM41, AMBRA1, CUL1, CLEC16A, KMT2C, ATAD2, APPBP2, ZCCHC7, NUP43, MYO9A, PSD3, IKZF1, CNTRL, TCF25, YWHAE, SNX13, SLC38A1, NCOR2, SLAIN1, SPATA6, KLHL24, ECPAS, ATM, DAP3, PSEN1, BACE2, EDIL3, NAB1, CEP192, KNTC1, ATP6V1C1, RAD23B, PPWD1, HIF1A, GTF2F2, RHOBTB3, CDK14, ITPKC, TIMMDC1, PHC3, FAM53B, NFAM1, NCOR1, PICALM, LMF1, CCZ1B, FOXN2, DNAJC2, ZNF133, KPNA5, TMEM50A, DROSHA, TMTC2, CRCP, HECTD1, RSL1D1, ACTR6, ACTR3, RSF1, EPSTI1, TMEM245, ALS2, SNX1, TSPAN15, USP32, PPP2R3C, DOCK11, PLEKHA2, ZKSCAN1, NUP88, CRPPA, PTBP3, NOX4, ADGRL3, TBC1D31, ITGAL, NUP98, LYN, CCSER2, OGDH, TAOK3, FOXJ3, CNN2, DYM, USP4, ARHGEF28, MTR, PTPRM, NRIP1, MED30, HIPK2, RAPGEF5, LRBA, ANP32B, URI1, TBC1D12, SPG21, FBLN1, MPP1, BMP2K, DENND4C, GAS7, TPST1, FBXL13, MBOAT2, NUP153, STK39, RNF13, ZEB1, PLTP, TMEM135, ZDHHC7, LARP1B, THADA, TAOK1, ATG16L1, SELENOI, KCNH8, TMEM71, EPHB4, WDR20, VMP1, PAN3, FBXO9, LBR, CLNS1A, MIGA1, POLI, EXOSC9, UBE2D2, PSME4, SMARCC1, PTGR1, RAB27A, RNF216, MAPKAPK5, FBXW11, ZGRF1, RNF38, FGD4, TBC1D22A, PARD3B, KLHL8, SNX5, DOCK2, FNDC3B, PDE4B, SLC35F5, USP54, BRWD1, LRCH1, DCP2, HIKESHI, PRKCB, EXOSC1, LRRK2, SLC39A10, SUCLG2, CYSTM1, IFI30, SLC25A26, LAX1, RIT1, PUM2, FLVCR2, ATP8B4, STK3, UBXN2A, SLC25A16, XPR1, GANAB, PLXDC2, MINDY3, MCUB, ACER2, CFLAR, TRAPPC9, CAPZA1, AMFR, AREL1, GUCY1A2, RUNX1, TXNDC16, SARNP, UBAP2, NOM1, MERTK, CAPRIN1, ETNK1, TRAPPC8, PEX1, RNF19B, SIN3A, GFPT1, CEP85L, ATP9B, PXYLP1, SEC22A, PTK2
